Paper: PMC10907651
Source: Rummagene, which extracts columns of genes from supplementary tables. Genes are given as human symbols even where the study used another organism, and not in the table's order.

Column: mmc2.pdf-0-Unnamed_4
Genes (15): PAX6, NES, OTX2, LHX2, NTRK2, SOX2, OTX1, GFAP, TSPO, LHX5, VIM, STAT3, SYNM, SOX9, CUX1
